Paper: PMC8659033
Gene lists read by software from the paper's tables and supplementary files (Rummagene). Names were converted to human gene symbols, whatever the organism studied; row order is not kept.

Column: molecules-26-07242.nxml--Sample
Caption: the scores of the three principal component factors were obtained and are listed in **Table 8**  Scores of three principal component factorsC1C2C3C4C5C6C7C8C9C10
Genes (8): C3, C12orf57, C6, C4A, C9, C2, C5, C7
